Paper: PMC9077868
Source: Rummagene, which extracts columns of genes from supplementary tables. Genes are given as human symbols even where the study used another organism, and not in the table's order.

Column: 13023_2022_Article_2348.nxml--Genes; 13023_2022_Article_2348.nxml--Gene
Caption: Due to III: 1 with early ECG abnormality and II: **5**  The variant distribution in the familial membersLMNAACTA1RYR2MYL2MYH7TPM1TTNMYOZ2PDLIM3LAMA4KIAA0196
Genes (11): TPM1, LMNA, RYR2, TTN, PDLIM3, LAMA4, MYH7, MYL2, WASHC5, MYOZ2, ACTA1
